Paper: PMC7736029
Source: Rummagene, which extracts columns of genes from supplementary tables. Genes are given as human symbols even where the study used another organism, and not in the table's order.

Column: 11095_2020_Article_2942.nxml--ExpID
Caption: D50,3 and D90,3 of the volume-based PSD for all samples are included in Table **4**  Product Characterisation of Spray Dried TRE and GLUC Samples Related to Particle Size (LD2), Particle Aggregation (HDT) and GLUC Potency (HPLC). TRE Samples Exhibit a Strong Correlation between TP3,S and Particle AggregationD10,3SPT1SPT2SPT3SPT4SPT5SPT6SPG1SPG2SPG3SPG4SPG5 (F)
Genes (9): ATL1, L1CAM, PLP1, SPAST, SPTLC1, SPTLC2, SUPT4H1, SUPT5H, SUPT6H
